Paper: PMC12180326
Gene lists read by software from the paper's tables and supplementary files (Rummagene). Names were converted to human gene symbols, whatever the organism studied; row order is not kept.

Column: IENZ_A_2518491_SM9530.docx-1-Target
Genes (51): ACVR1B, AKT1, AKT2, AURKB, BRAF, BTK, CHEK1, CHUK, COQ8A, CSF1R, CSNK1D, CSNK1G2, EPHA2, ERBB2, ERBB4, FGFR3, FLT3, IGF1R, IKBKB, KDR, KIT, MAP3K4, MAP3K9, MAPK10, MAPK3, MAPK8, MAPK9, MAPKAPK2, MARK3, MET, MKNK1, PAK2, PDGFRA, PDPK1, PIK3C2B, PIK3CA, PIK3CG, PIM1, PIM2, PIM3, PLK3, PRKCE, PTK2, RAF1, RIOK2, ROCK2, SRPK3, STK11, STK32C, TEK, ZAP70
